Paper: PMC12395450
Source: Rummagene, which extracts columns of genes from supplementary tables. Genes are given as human symbols even where the study used another organism, and not in the table's order.

Column: DataSheet1.pdf-4-Antigen
Genes (5): TBX21, SPI1, NCAM1, PDCD1, PTPRC
